Source: Rummagene, which extracts columns of genes from supplementary tables. Genes are given as human symbols even where the study used another organism, and not in the table's order.

Genes (28): CETP, GPIHBP1, SCARB1, APOB, STAP1, ANGPTL3, APOE, LIPA, ABCA1, APOA1, APOC2, GPD1, APOA5, LDLR, LMF1, LDLRAP1, ABCG8, CYP7A1, APOC3, PCSK9, LCAT, CYP27A1, LPL, SAR1B, ABCG5, LIPC, MTTP, GCKR
Column: mmc1.docx-0-GENE

Paper: PMC12047012
